Paper: PMC3367802
Gene lists read by software from the paper's tables and supplementary files (Rummagene). Names were converted to human gene symbols, whatever the organism studied; row order is not kept.

Column: v1.xml-Table_4-MMP_TIMP_Gene_Ablated
Genes (5): TIMP1, TIMP3, MMP2, MMP14, MMP9
